Paper: PMC10662484
Source: Rummagene, which extracts columns of genes from supplementary tables. Genes are given as human symbols even where the study used another organism, and not in the table's order.

Column: 12883_2023_3458_MOESM1_ESM.xlsx-Table_S2-Unnamed_10
Caption: term word” for Embase. The screened references for the articles were manually checked (Table S**1**)  Additional file 1: Table S1. Search stratages for literatures applied in the meta-analysis. Table S2. Genetic IVs for TMAO. Table S3. Estimation of Wald ratio between each SNP related to TMAO and risk of IS. Table S4. Heterogeneity analysis using Cochran’s Q test. Table S5. Horizontal pleiotropy analysis using the intercept of MR-Egger regression test
Genes (36): PLXNC1, ITPR2, OSBPL1A, INTS13, SNX3, INSR, SH3RF1, LRRC27, CACNA2D3, CNTN5, RTN4, TBC1D5, PCMTD1, ALDOB, MET, MNX1, ZMAT4, GOLGA8M, ALDH4A1, TAS1R2, ANKS1B, ARV1, RSU1, PTGFRN, XK, GOLGA8G, TTC13, RFX3, SLC2A13, LRFN2, RALGPS1, KIAA1549, F13A1, AKNAD1, ANGPT2, BNC2
